Source: Rummagene, which extracts columns of genes from supplementary tables. Genes are given as human symbols even where the study used another organism, and not in the table's order.

Genes (25): ACVR1, BTN3A1, C1orf159, CA9, CD151, CD274, COL6A1, COL6A2, COL6A3, CPM, CTSL, EBP, ENG, ENPP1, HSPD1, LGALS3BP, NECTIN2, P4HA2, PLAU, PROCR, RHBDF2, SLC7A1, SLC7A6, SURF4, THBD
Column: Table_2.xlsx-Feuil2-Gene_names
Caption: (Cluster 2, Figure 1A ) in both NCH82 and U87 GBM cell lines ( **Supplementary Table 2**)  Drug candidates targeting genes specific to glioma and existing therapeutic clinical trials in glioma patients  Click here for additional data file

Genes (6): CPM, CYBA, HLA-A, HLA-B, HSPD1, P4HA2
Column: Table_2.xlsx-Feuil2-Table_S2_Drug_candidates_targeting_genes_specific_to_glioma_and_existing_therapeutic_clinical_trials_in_glioma_patients

Genes (12): CADM3, CADM4, EZR, FBN2, FKBP1A, GFRA1, JUP, KRT18, MIF, NRCAM, PLD3, STOM
Column: DataSheet_2.xlsx-Feuil1-Unnamed_2
Caption: in LFQ expression between astrocytes, NCH82, and U87 cell lines ( Figure 1A , **Supplementary Data 2**)  Proteins list for the clusters of the heatmap Figure 1   Click here for additional data file

Genes (15): ASPH, COL6A1, COL6A3, CTSL, DDR2, ENPP1, HSPD1, ITPR1, NOTCH2, P4HA2, PROCR, PTGFRN, SLC25A13, TPBG, TUBA4A
Column: DataSheet_2.xlsx-Feuil1-Unnamed_6
Caption: in LFQ expression between astrocytes, NCH82, and U87 cell lines ( Figure 1A , **Supplementary Data 2**)  Proteins list for the clusters of the heatmap Figure 1   Click here for additional data file

Genes (15): APMAP, CADM1, CALD1, COL14A1, COL1A2, IKBIP, L1CAM, LOX, RALA, RCN3, SERPINH1, SNX18, SPARC, SUN2, VCAM1
Column: DataSheet_2.xlsx-Feuil1-Unnamed_10
Caption: in LFQ expression between astrocytes, NCH82, and U87 cell lines ( Figure 1A , **Supplementary Data 2**)  Proteins list for the clusters of the heatmap Figure 1   Click here for additional data file

Genes (10): ABCA1, ANTXR2, EPDR1, HLA-DRB1, IGF2R, ITGA10, ITGA2, ITGA3, LRP1, NT5E
Column: DataSheet_2.xlsx-Feuil1-Unnamed_14
Caption: in LFQ expression between astrocytes, NCH82, and U87 cell lines ( Figure 1A , **Supplementary Data 2**)  Proteins list for the clusters of the heatmap Figure 1   Click here for additional data file

Genes (78): ABCA1, ACAA1, ACVR1, ADAM17, ASPH, ATG9A, ATP6V0A1, BTN3A1, BTN3A3, C1QBP, C1orf159, CA9, CD151, CD274, CD47, COL6A1, COL6A2, COL6A3, COPB1, CPM, CTSL, DDR2, EBP, ENG, ENPP1, FZD6, GLIPR1, HFE, HSPD1, ITFG1, ITPR1, LGALS3BP, LRRC15, LRRC8C, LRRC8E, MACF1, MAGED1, NAPA, NAPG, NCAM1, NCLN, NCSTN, NDRG1, NECTIN2, NOTCH2, NPC1, OGT, P4HA2, P4HB, PCDHGC3, PDCD1LG2, PLAU, PROCR, PTGFRN, PTPRS, RACK1, RHBDF2, SEMA4B, SEMA7A, SEZ6L2, SLC20A2, SLC25A13, SLC26A6, SLC7A1, SLC7A6, SSR2, STBD1, STEAP1, STIM1, STX8, SURF4, TFPI, THBD, TM9SF4, TMEM119, TMEM132A, TPBG, TUBA4A
Column: Table_1.xlsx-Feuil1-Gene_names_Healthy_tissues
Caption: of degradation of proteins. Characteristic of the cohort has been published in (24) ( **Supplementary Table 1**)  Expression in healthy and cancers tissues of surface proteins over-expressed or exclusive to GBM cell lines according to Human Protein Atlas  Click here for additional data file

Genes (186): ABCA1, ABCE1, ACADVL, ACSL1, ACSL3, AFG3L2, AHNAK2, AKR1B1, ALDH1A3, ALDH1B1, ANPEP, ANTXR2, APCDD1L, APMAP, APOL2, ARFGAP1, ASPH, ATP5F1B, BCAM, C11orf68, CACNA2D1, CADM1, CADM3, CADM4, CALD1, CALR, CAPZA2, CAVIN3, CCDC47, CIAO2B, CIRBP, CNN2, CNN3, COL14A1, COL18A1, COL1A1, COL1A2, COL6A1, COL6A3, CPLX1, CPNE1, CPNE3, CTSL, CTTN, CYBRD1, CYC1, CYP1B1, DCAKD, DDR2, DERL2, DPM1, DPYSL2, DPYSL3, DSG2, EDIL3, EHD1, ENPP1, EPDR1, EZR, FADS2, FAR1, FBN2, FECH, FHL3, FKBP11, FKBP1A, FKBP5, FNDC3B, FUBP3, FUT8, FZD2, GBE1, GDAP1, GFRA1, GLS, HLA-DRB1, HMGA1, HSPB6, HSPD1, ICAM5, IGF2R, IKBIP, ILK, ITGA10, ITGA2, ITGA3, ITGA7, ITPR1, JUP, KCTD12, KRT18, L1CAM, LAMTOR5, LDHA, LDLR, LOX, LPP, LRP1, LRRC47, LRRC59, LRRFIP1, MAN1A2, MAOA, MICU1, MIF, MLPH, MMP2, MTHFD2, NAMPT, NDUFA12, NDUFS1, NDUFV2, NES, NIBAN1, NIBAN2, NIPSNAP1, NOTCH2, NR0B1, NRCAM, NT5C3A, NT5E, OPA1, P4HA2, PALLD, PALM2AKAP2, PCDH7, PDLIM4, PDXDC1, PFKP, PGLS, PHGDH, PIEZO1, PITPNM1, PLD3, PPAT, PPM1G, PRKCA, PROCR, PTGFRN, PTK7, PXDN, PYCR1, RAC2, RALA, RARS1, RBM3, RCN3, RFTN1, RIN1, RNH1, S100A16, SEC23A, SERPINH1, SFXN3, SH3GL1, SLC20A1, SLC25A13, SLC25A24, SLC25A6, SNX18, SNX9, SPARC, SQSTM1, SSR4, STEAP3, STOM, SUMF2, SUN2, TBCA, TBCB, THY1, TIMM9, TM9SF3, TMEM119, TMPO, TMT1B, TOMM70, TPBG, TPM1, TUBA3E, TUBA4A, U2AF1, UBA6, UQCRB, VCAM1, WDR1
Column: DataSheet_3.xlsx-Feuil1-Gene_names
Caption: astrocytes, NCH82, and U87 cell lines ( Figure 1A , Supplementary Data 2 , **3**)  p-value of proteins presented on the heatmap  Click here for additional data file

Genes (11): AGRN, CADM3, CADM4, FBN2, GFRA1, JUP, LAMC1, NHERF1, NRCAM, PLD3, TF
Column: DataSheet_4.xlsx-Feuil1-Unnamed_2
Caption: . 7 of these 11 surface proteins are described in GBM CSPA databases ( **Supplementary Data 4**)  Exclusive proteins list for each cell line  Click here for additional data file

Genes (21): CADM1, CDH11, CLPTM1L, COL12A1, DISP2, EMILIN1, EPN1, GBP1, IGSF3, L1CAM, LOX, MIA3, NECTIN1, NRG1, P3H1, RFTN1, SLC12A9, SNX18, STRA6, TNS1, VCAM1
Column: DataSheet_4.xlsx-Feuil1-Unnamed_6
Caption: . 7 of these 11 surface proteins are described in GBM CSPA databases ( **Supplementary Data 4**)  Exclusive proteins list for each cell line  Click here for additional data file

Genes (29): ADGRG1, APCDD1L, CAPN5, CAV1, CYBRD1, FAS, GBA1, GPR68, HLA-DRA, HLA-DRB1, ILK, ITGA10, ITPR1, JAM2, KIAA1549L, LSAMP, MPP1, PPM1A, PXN, RIN1, SIGLEC15, SLC19A1, SLC20A1, SNX9, TCAF1, TCAF2, TM9SF3, TNFRSF1B, WNT5A
Column: DataSheet_4.xlsx-Feuil1-Unnamed_10
Caption: . 7 of these 11 surface proteins are described in GBM CSPA databases ( **Supplementary Data 4**)  Exclusive proteins list for each cell line  Click here for additional data file

Genes (69): ABCA1, ACAA1, ACVR1, ADAM17, ATG9A, ATP6V0A1, BTN3A1, BTN3A3, C1QBP, C1orf159, CA9, CD151, CD274, CD47, COL6A1, COL6A2, COL6A3, COPB1, CPM, CTSL, DDR2, EBP, ENG, ENPP1, FZD6, GLIPR1, HFE, ITFG1, LGALS3BP, LRRC15, LRRC8C, LRRC8E, MACF1, MAGED1, NAPA, NAPG, NCAM1, NCLN, NCSTN, NDRG1, NECTIN2, NPC1, OGT, P4HA2, P4HB, PCDHGC3, PDCD1LG2, PLAU, PTPRS, RACK1, RHBDF2, SEMA4B, SEMA7A, SEZ6L2, SLC20A2, SLC26A6, SLC7A1, SLC7A6, SSR2, STBD1, STEAP1, STIM1, STX8, SURF4, TFPI, THBD, TM9SF4, TMEM119, TMEM132A
Column: DataSheet_4.xlsx-Feuil1-Unnamed_14
Caption: . 7 of these 11 surface proteins are described in GBM CSPA databases ( **Supplementary Data 4**)  Exclusive proteins list for each cell line  Click here for additional data file

Paper: PMC8503648
